Paper: PMC11133402
Source: Rummagene, which extracts columns of genes from supplementary tables. Genes are given as human symbols even where the study used another organism, and not in the table's order.

Column: 41419_2024_6744_MOESM2_ESM.pdf-0-Protein_Name
Genes (5): GAPDH, TARBP2, TCF4, TGFB1, ZEB1
